Paper: PMC7206840
Gene lists read by software from the paper's tables and supplementary files (Rummagene). Names were converted to human gene symbols, whatever the organism studied; row order is not kept.

Column: IJBMS-23-124.nxml--Gene_symbols
Caption: The primers that were purchased from Qiagen were used to amplify the following genes (**Table 1**)  Gene symbols and gene-specific primers (Qiagen, Germany)CHRM1CHRM2CHRM3CHRM4CHRM5BMP-6PPAR-γβ-Actin
Genes (5): CHRM1, CHRM2, CHRM3, CHRM4, CHRM5
